Paper: PMC9934388
Gene lists read by software from the paper's tables and supplementary files (Rummagene). Names were converted to human gene symbols, whatever the organism studied; row order is not kept.

Column: mmc1.docx-1-Gene
Caption: Supplementary Tables and Figures
Genes (13): S100A12, DDAH2, PEA15, MCEMP1, HLA-DRA, KIFC3, ADGRG3, ETS1, IL11RA, CDKN2D, S100A9, MARCHF9, UPP1
